Paper: PMC8006336
Gene lists read by software from the paper's tables and supplementary files (Rummagene). Names were converted to human gene symbols, whatever the organism studied; row order is not kept.

Column: Table_2.DOCX-0-Gene_2
Caption: DEGs co-expressed with CD248 were selected (|correlation coefficient| > 0.5 and p < 0.001, **Supporting Data 2**)  Click here for additional data file
Genes (333): EDN1, PPP1R3B, PDE1B, CD36, HAGHL, MPC1, KSR1, PRF1, SLC16A1, RALGPS1, HLX, ST8SIA4, ACOT11, OLFML2A, PRND, SEMA5B, PGF, MARVELD2, GZMH, P2RY8, KCNE4, CSPG4, GSTA2, SHMT2, PALD1, FATE1, ADM, HAPLN3, HYKK, SERPINB9, DGKD, AFAP1L1, PLEKHB1, PLCXD2, ANGPT2, SLC43A3, OCLN, FABP6, OR51E2, BATF3, PLIN2, AGAP2, SUCLG1, STARD9, CTSW, IL16, EPHA3, PCDH17, GABRE, CXCR4, TGFBI, KDF1, GPIHBP1, POSTN, CPNE5, PPFIA4, AFAP1L2, PNCK, FN1, GNA14, APOLD1, BTN3A3, VEGFA, CCDC181, CXCL10, CHSY3, TCAF2, LZTS3, LOXL3, TRPV2, CD163L1, TMCC1, NRP2, S1PR5, HECW2, CBLC, LAMA4, STAMBPL1, SLC1A4, CD248, GZMA, GASK1B, COXFA4L2, CES4A, RAB33A, LPCAT1, BCO2, LZTS1, C1orf162, CYRIA, TNFSF13B, DLX5, CXCL9, SLC35G2, CA9, OLFML2B, NGFR, CTHRC1, PLEKHG2, AP1M2, SCNN1A, BTNL9, RASAL3, SLFN11, OR51E1, EGLN3, JAG2, FAP, CDCA2, ZNF395, PARM1, NPTX2, KRABD3, TOX2, COX4I2, ITGA5, FABP7, LOXL2, ANGPTL4, PODXL, S1PR4, CAV1, LY6H, IGFBP3, CYP4X1, PIEZO2, ADAM19, BARX2, RASSF2, GIT2, FJX1, PPP1R3C, ADAMTS2, KIF26A, FAM43A, PDK1, MCAM, ST6GALNAC3, TBX21, KISS1R, TNFRSF4, PRSS8, CACNA1H, PPM1H, CDKN2B, HAPLN1, SLC2A1, CREB3L3, SCARB1, GPR4, NDC80, P4HA3, ADAMTS12, ERO1A, TEK, STAB1, PTHLH, ANKRD2, COL1A1, PHKA2, IDO1, SLC2A3, RUNX1, IGSF21, PDGFD, SLC2A5, GJA1, CP, PDIA5, C1QL1, P4HA1, COL5A3, CARD16, COL5A1, GJC1, LGI4, UNC5B, SCN4B, TGFB1, NR2F1, PROCR, ABLIM3, APLN, DTNA, DLL4, TPK1, TMEM178B, P2RY1, IL18BP, VASH1, IL21R, RAB11FIP4, LOX, HIGD1B, GMFG, COL21A1, NXPH4, ENTREP2, MEIS2, RASD2, DIPK2B, MAP3K7CL, ANO1, TMEM91, EMCN, PTPRE, GABRD, SNX33, PAG1, SH3GL2, LINGO1, PTP4A3, TMEM45A, KCNJ2, C3orf70, SEMA6B, IGFBP5, ADSS1, CCND1, HEYL, CD1D, ADAMTS7, ILDR1, INHBB, CYGB, NRARP, TMEM233, COL8A1, HPCAL1, TUBB2B, DNAH11, COL14A1, COL4A2, LTBP1, FOLR2, KCNAB1, HEY1, FGFBP2, RNF43, NES, XAF1, ADGRE2, LRRC20, SPMIP1, LRRC17, ALDOC, FILIP1, AMACR, CDON, COL5A2, IFI16, RUNX3, PFKFB4, MAP4K4, ANXA3, PMEPA1, PRRG2, HVCN1, BICDL1, GZMB, C5orf46, SLC39A14, GDF6, IL2RB, SERPINE1, NETO2, PCSK6, COL4A1, ARHGAP25, STC2, NKG7, PRDM1, PPP1R18, KCNE3, TLR3, FLT1, CES3, SLC6A3, TMC4, CLEC2B, COL15A1, ACAN, PLVAP, ADAMTS4, GBP1, ARHGAP15, KCNK3, FKBP10, PRR16, DEPP1, LDHA, EHD2, ARHGDIB, ITGA4, CD247, F2RL3, PLXDC1, ACKR3, CST7, VWF, SAP30, HILPDA, TSPAN2, EBF2, ACSM1, GRIK3, FOXJ3, GNLY, MAL2, COL6A2, MTCP1, SPARC, COL1A2, ESM1, LCP2, CHST15, DLK2, ELMO1, MAL, DYSF, CDK18, HCLS1, SLC6A1, CYP2J2, PLXND1, ENPP3, NGF, SPARCL1, DDIT4, TNFRSF1B, PLEKHO1, FBXO2, SLC10A6
